Paper: PMC9801659
Gene lists read by software from the paper's tables and supplementary files (Rummagene). Names were converted to human gene symbols, whatever the organism studied; row order is not kept.

Column: 12916_2022_2699_MOESM1_ESM.xlsx-Table_S10-Supplementary_table_10_PAE-associated_DMRs_in_the_placenta
Caption: pregnant women with substance use problems in Helsinki University Hospital, Finland during the years 20**1**  Additional file 1: Table S1. General information about PAE samples. Table S2. General information about control samples. Table S3. General characteristics of PAE, early PAE and control newborns as well as their mothers included in the genome-wide DNAm and mRNA-seq analyses. Table S4. Primers for EpiTYPER and ChIP-qPCR. Table S5. PCR protocols for EpiTYPER and ChIP-qPCR. Table S6. Antibodies for ChIP. Table S7. PAE-associated differentially methylated CpGs in the placenta analyzed by microarrays. Table S8. PAE-associated differentially methylated CpGs in the placenta: sensitivity analysis for DMPs. Table S9. PAE-associated differentially methylated CpGs in the placenta: sensitivity analysis for candidate genes. Table S10. PAE-associated DMRs in the placenta. Table S11. Early PAE-associated differentially methylated CpGs in the placenta. Table S12. Early PAE-associated differentially methylated CpGs in the placenta: sensitivity analysis for DMPs. Table S13. Early PAE-associated differentially methylated CpGs in the placenta: sensitivity analysis for candidate genes. Table S14. Early PAE-associated DMRs in the placenta. Table S15. PAE-associated differentially methylated CpGs in the placenta: adjusted by cell type. Table S16. PAE-associated DMRs in the placenta: adjusted by cell type. Table S17. Early PAE-associated differentially methylated CpGs in the placenta: adjusted by cell type. Table S18. Early PAE-associated DMRs in the placenta: adjusted by cell type. Table S19. Pathway analysis of placental DMPs. Table S20. Pathway analysis of placental DMRs. Table S21. Sample-specific normalized placental DNAm levels (analyzed by microarrays) of target genes selected for EpiTYPER analysis. Table S22. PAE-associated differentially expressed genes in the placenta analyzed by mRNA-seq. Table S23. Pathway analysis of differentially expressed genes in PAE placentas. Table S24. Early PAE-associated differentially expressed genes in the placenta. Table S25. Genes with significant PAE-associated correlation between placental DNAm and mRNA expression. Table S26. Alcohol-induced differentially methylated CpGs and mCpHs in hESCs analyzed by microarrays. Table S27. Alcohol-induced DMRs in hESCs. Table S28. Pathway analysis of DMPs in hESCs. Table S29. Pathway analysis of DMRs in hESCs. Table S30. Differentially expressed genes in alcohol-exposed hESCs analyzed by mRNA-seq. Table S31. Pathway analysis of differentially expressed genes in hESCs. Table S32. Genes with significant alcohol exposure-associated correlation between DNAm and mRNA expression in hESCs. Table S33. DNAm levels of DPPA4 regulatory region in alcohol-exposed and control hESCs analyzed by EpiTYPER. Table S34. Common alcohol exposure-associated genes in genome-wide DNAm and mRNA-seq analyses of placenta and hESCs. Table S35. Pathway analysis of common genes associated significantly with alcoh [...]
Genes (53): THSD7A, LIMS1, PALMD, ESRRG, GAPDHS, EDIL3, PARP15, EHD2, SGMS2, PDIA5, TACR3, KRTAP9-1, TCF19, CELF2, DUSP6, CACNA1H, LMF1, BIN2, RALYL, TRAF5, CASQ2, CEP170B, HSD17B8, WNT3, SHANK2, HIPK2, ARHGAP45, ANK3, TBR1, DNAJC6, CCHCR1, C6orf89, PDXK, CCDC40, CPEB4, DYNLT5, RAI1, TLE2, JMJD1C, DPPA4, CCER1, AJAP1, GPR137B, HDAC9, SLC2A14, MYO10, CCDC3, SIPA1L1, SYNGAP1, KIAA0513, CPED1, CCL28, DPPA3

Column: 12916_2022_2699_MOESM1_ESM.xlsx-Table_S11-Unnamed_10
Genes (161): DPPA3, PTDSS2, NBEAL2, CAMTA1, WNT3, CCNY, FAT2, CEND1, RAB3B, DOP1B, TFAP2A, PRRG4, KRTAP9-3, PXK, PRKCH, MYO5C, ASIC2, TBR1, NAA60, TOM1L1, HOOK3, TTC6, KCNT1, TSNARE1, ADHFE1, SLC38A8, PARVA, RBL2, ACAP1, ZNF703, TJP1, TSPAN1, KLF17, BAG3, ZNF831, SLC28A2, MAGI2, CPD, RSRC1, KRTAP9-1, ERC2, UTP14C, TMEM229A, HOXB2, LHFPL2, SEPHS2, SLC9A9, CCDC3, COL5A1, SLAIN1, SYNPR, ARL15, GAPDHS, ACACB, ADAMTSL5, ZBTB34, KBTBD11, SLC20A2, KRTAP9-9, DNPEP, TRMT13, S1PR1, ZNF672, TRERF1, MAPK4, CASQ2, PLLP, ANKRD55, EML5, CBLB, LIN28A, S1PR2, MON2, SGMS2, ERCC4, KL, TIAM2, DAPK3, CPEB4, GMIP, LTV1, CNTNAP5, DIP2C, EXT1, GALNT2, RFX1, RFFL, MED13L, STARD10, BLTP3A, SCAP, GPR45, RRP1, SIRT7, DYNLT5, MAP6D1, TAMM41, MRPL20, LAMP1, GPR83, ZNF229, PPP2R3A, PALMD, MAB21L3, TANGO2, ZNF491, HHIP, SYNGAP1, GALNT12, RORA, BTBD18, NEUROG1, MEGF6, ARHGEF10, NANOS1, KIF7, CA4, DOC2B, FAM110B, TMEM131, DEXI, SLC25A2, ZNF423, LRFN1, SLC30A3, TACR3, HBP1, SPTBN1, LRP2, RFX7, SLC24A3, PSMD14, TSNAXIP1, HGS, TMEM179B, GATAD2A, PREB, DPPA4, LAMTOR5, PDE3A, DPYSL4, RNF144B, LOXL4, C1QL4, RPH3AL, DENND3, DGKE, KAZALD1, ADCY9, WDR91, SLC25A22, ARHGEF18, FLRT2, CABLES2, TCF7L1, RAI1, EYS, NCOA2, FASN, PPIL1, LMF1

Column: 12916_2022_2699_MOESM1_ESM.xlsx-Table_S12-Unnamed_10
Genes (168): DAPK3, CABLES2, KRTAP22-1, PDLIM1, MRPL20, PLLP, ADCY9, TSNAXIP1, ERC2, ASIC2, DNPEP, ARHGEF10, DYNLT5, DOCK10, DPPA4, GMIP, TFAP2A, NEUROG1, PXK, FAM110B, KLF17, EPHX4, CBLB, CCDC3, LIN28A, LHFPL2, DPPA3, PRKCH, EYS, MOGAT1, KLHL29, PPP2R3A, KBTBD11, TSNARE1, ACAP1, RALGDS, ZNF703, SUSD6, ZNF672, MAPK4, S1PR2, PLCD4, NANOS1, EXT1, TBR1, SLC38A8, SGMS2, TACR3, GAPDHS, RALGPS2, ADHFE1, RNF4, NCOA2, GATAD2A, KL, CASQ2, MAGI2, MANSC1, BOD1L1, SYNGAP1, RPH3AL, UTP14C, TIAM2, WNT3, SLC20A2, ZNF491, LAMP1, SLC25A22, WDR91, DPYSL4, SLC9A9, CEND1, WWOX, ABCG8, CFAP251, ACACB, PRRG4, HOOK3, FAT2, PDE3A, ZNF229, ADAMTSL5, NAA60, ANKRD55, BLTP3A, PSMD14, NBEAL2, DOP1B, CPEB4, ERCC4, CCDC191, LMF1, STARD10, PPIL1, TANGO2, GPR83, SLAIN1, TSPAN1, PCYT1A, HDAC4, CNTNAP5, FASN, TCF7L1, SLC28A2, FER1L5, TMEM216, HOXB2, FLRT2, LMBR1, DENND3, KRTAP9-1, RORA, TMEM179B, ZNF831, KRTAP9-9, CA4, ELOVL1, KAZALD1, CAMTA1, MYO5C, SLC25A2, HLX, ATAT1, PALMD, BTBD18, SCAP, KLHDC8B, GCM2, CCNY, KCNT1, IGFBP4, LTV1, PREB, RFX7, RFFL, SPTBN1, HBP1, RRP1, KRTAP9-3, ARHGEF18, C1QL4, MAB21L3, USP40, LRFN1, CPD, RAI1, RSRC1, DGKE, KIF7, DIP2C, SPMIP3, SIRT7, HGS, TOM1L1, RNF144B, COL5A1, S1PR1, RBP7, SLC24A3, LOXL4, GALNT12, MED13L, PARVA, TTC6, TMEM229A, TRERF1, CDCP2, ZBTB34

Column: 12916_2022_2699_MOESM1_ESM.xlsx-Table_S13-Unnamed_10
Genes (42): CASQ2, WBP2NL, ADCK5, SLC25A22, KCNT1, CNTNAP5, TIPE3, PALMD, EYS, CSMD1, TRIO, LTV1, CLYBL, TACR3, EXT1, DIP2C, NEUROG1, LAMC1, ZNF831, DACT3, DLGAP2, MPP7, CBL, TOM1L1, SLC38A8, DGKE, SLC28A2, RFX7, PLCD4, ZNF445, KBTBD11, JAKMIP3, ABL1, ADAMTSL5, SGMS2, SHQ1, DPYSL4, LAMP1, ADCY9, ASIC2, RSRC1, DPPA4

Column: 12916_2022_2699_MOESM1_ESM.xlsx-Table_S14-Supplementary_table_14_Early_PAE-associated_DMRs_in_the_placenta
Genes (20): LMF1, HIPK2, TRAF5, EVC2, ANK3, KRTAP9-1, RAI1, SLC25A2, ALDH1L2, SGMS2, CASQ2, TACR3, DYNLT5, PALMD, DPPA4, SYNGAP1, PTPRM, CCDC3, GAPDHS, CPEB4

Column: 12916_2022_2699_MOESM1_ESM.xlsx-Table_S16-Supplementary_table_16_PAE-associated_DMRs_in_the_placenta_adjusted_by_cell_type
Genes (160): IGF1R, TRIM5, PDXK, PODNL1, BIN2, GRIA1, ITGA9, PRKAR1B, DLX1, CCER1, SLC20A2, GPT2, LSM12, ESRRG, SF3B3, SLX4IP, DPPA4, ANKRD33, CPED1, PURA, NLGN2, HIVEP3, LAX1, PTPRM, CCL28, TACR3, ZFP42, MSX1, PM20D1, CBX5, MLKL, C6orf89, RAPGEF5, TPM4, KSR1, LY6G5C, DCTN3, ZIC2, RRAD, TRAF5, ODAD1, DPPA3, CEP41, MBNL1, MEST, TLE2, TWIST1, ARHGAP45, CTHRC1, RAI1, PLEKHA6, DNAJC6, AKAP7, HIPK2, LTBP3, MAP7, BCL9, FGFR2, MYL11, ARHGEF10, TNXB, JMJD1C, WNT3, LHX2, CLK3, PARP15, LCP1, POLD2, LMF1, HDAC9, SNX22, COL5A1, THSD7A, TBR1, UPP1, MAP4K1, DUSP6, TRIM55, ARMC3, SLC16A3, DAXX, MAEA, NFATC4, SAR1B, H1-1, SHANK2, FGF12, SLC25A22, NBEA, SGCE, CCDC3, MYO10, CCHCR1, GPR137B, KLB, MECOM, PLEKHB1, HLX, OPA3, EIF2B5, UXS1, KRTAP9-1, SIPA1L1, EDIL3, CELF2, ALDH1L2, CNFN, KLRG2, RAB38, SYNGAP1, PPP1R18, HSD17B8, TMEM216, ITGAL, HEY1, AKR1D1, CYBRD1, EHD2, DIP2C, LGI1, PLAGL1, SEMA6D, PRKN, KCNK10, DAO, ANK3, CIT, MYSM1, MACF1, KCNJ8, PDIA5, FRMD1, MYADM, RALYL, TAAR6, CASQ2, CMIP, MEIOB, LIPA, TAS1R1, PALMD, NREP, FILIP1, AJAP1, GABRR1, CPEB4, XKR5, EPHA1, TCF19, MARVELD2, CPD, PDE4D, DYNLT5, THADA, KLLN, GAPDHS, KIAA0513, NFIA, AGAP1, SEPTIN9

Column: 12916_2022_2699_MOESM1_ESM.xlsx-Table_S17-Unnamed_10
Genes (40): ADM2, SNX29, EPHX2, MAPK4, NEFM, SPTBN1, TTC6, ARHGEF18, KCNT1, DPPA3, ASIC2, LAMP1, TACR3, MAGI2, GAL3ST2, TAMM41, ARHGEF10, SCGB2B2, PCYT1A, WDR91, TRMT13, OR52E4, AKAP7, SLC25A2, SLC38A8, ASB2, SEPHS2, PALMD, C1QL4, LRMDA, KLF17, RNF144B, PTDSS2, DNPEP, CCDC3, CRLF1, ENTHD1, DPPA4, LMF1, ZNF672

Column: 12916_2022_2699_MOESM1_ESM.xlsx-Table_S18-Supplementary_table_18_Early_PAE-associated_DMRs_in_the_placenta_adjusted_by_cell_type
Genes (20): SEMA3B, JMJD1C, COL5A1, PALMD, TRAF5, WNT3, CCDC3, THSD7A, DPPA4, KRTAP9-1, CASQ2, RAI1, ANK3, HIPK2, SGMS2, PDE4B, TACR3, GCSAML, LMF1, SLC38A11

Column: 12916_2022_2699_MOESM1_ESM.xlsx-Table_S25-Supplementary_table_25_Genes_with_significant_PAE-associated_correlation_between_placental_DNAm_and_mRNA_expression
Genes (9): CBR1, STEAP3, TUSC3, PRKAG2, SAR1B, B3GNT3, HEATR5A, CNDP2, S100A14

Column: 12916_2022_2699_MOESM1_ESM.xlsx-Table_S27-Supplementary_table_27_Alcohol-induced_DMRs_in_hESCs
Genes (231): GABBR1, SCN11A, TCL1A, ANKRD28, PTP4A3, RUNX3, ADD2, DGKZ, ACOX3, SLC12A4, SYT12, S100A2, PLEKHA6, RPS6KA2, PEX5L, CSF2, CDH23, FGF21, MYBPC3, ADARB2, COL20A1, MUC5AC, TBC1D16, NCOR2, IFT27, AKAP7, SORCS2, MYEOV, SLC16A5, TRIM27, PLB1, IL3, GABRB3, DDR1, OXR1, MYOM3, CUX2, TESC, ARHGAP39, SNX29, TCERG1L, DLGAP1, GRK2, PTPRN2, FAM124B, DLGAP2, CCRL2, DHRS7C, SLCO3A1, NIBAN3, VCAM1, ENGASE, FAM13A, FAM107B, COL11A2, PYGL, SULF1, IL16, PIGG, KIAA1549, SKI, PPP2R2C, RPTOR, SPINT3, NOS1, SEPTIN9, PACRG, ADGRA1, ABLIM2, CASP8, MFAP4, SLC45A4, TTC7B, KCNJ11, ADGRF5, EXOC3, ARHGEF16, NOL6, DRC4, MOG, PRKAG2, MRPS22, SOHLH1, MCF2L, SLC3A2, COL5A1, SPEG, LRP5, PIK3R6, FAM110A, RXRA, TSC2, RUNX1, MYOM2, GNAI2, PDE4B, ANO1, SMC1B, GFPT2, LCTL, CBX7, TRPM5, ANKS1B, CACNA1I, EMILIN2, TLR10, KRT85, SLC1A5, AP1M2, TAFA3, SOFU1, ZNF423, TRAPPC9, PGGHG, RIMBP2, CCDC3, ADGRD1, FSTL3, DPPA2, PTGER1, TPO, DGLUCY, PDE4D, PRDM11, RBM19, TLN2, NXN, NR1H3, SLC39A4, RAPGEF1, MAP1LC3B2, OR6V1, CFAP46, CBS, SIK1, BEGAIN, INPP5A, SMAP2, AGAP3, PRKCE, PRDM16, CSMD2, VWA7, TNS1, INPP5J, ZC3H3, POU2AF1, HSD17B12, SH3TC1, GNAL, SIPA1, TBCD, SVOPL, CTSE, JAKMIP3, KAZN, KRT78, TSPEAR, ACSL6, LRRK1, LCT, SLC5A11, UBE2V2, BST2, COL6A3, DIP2C, PCBP3, GNG7, OR11A1, ABCA7, CCDC172, STK32C, ZNF678, KCNQ1, IQCE, ADCY7, PPARA, MCC, TBX10, PWWP2B, DYNC2I1, LMF1, EDEM1, CHRNG, ATG16L1, LCP2, IL23A, SHANK2, FOXK1, IL2RB, TRIM54, PLA2G4E, MAD1L1, SMAD3, FLNB, TPD52L3, TECTA, BIN1, CLPTM1L, CCDC142, ARRB1, RNASE1, CUX1, CHST8, ARHGAP24, POMT1, TNC, C21orf58, MGMT, CIMIP2B, SOX5, ATP2B4, SLC22A23, IGSF8, MROH2A, SORBS2, EIF4A2, RFPL3, KIF26A, CDH3, CDK2AP1, GRID1, INTS1, RIN3, CCDC92, RNF213, DRC11, S100A11, CDH4, KIAA1549L, CAPN13

Column: 12916_2022_2699_MOESM1_ESM.xlsx-Table_S34-Unnamed_2
Genes (1561): PRKCH, GALNT18, ATP13A3, NR4A1, GPRC5C, COMT, RBM4B, ABRACL, CACNA2D3, HSD17B8, CNNM2, MRPL27, ZDHHC14, C9orf40, KLC3, MFAP3L, HK1, INPP4A, ZDHHC7, SLC2A6, TTC28, SARM1, NUDT7, TPD52L1, ARHGEF18, NEB, PDXK, CASQ2, SETD9, AGAP3, PPRC1, LIN28A, PSD3, ROR1, RUSC2, GTF2H1, MEGF10, RMDN1, DTNA, SVIL, CDC25A, SIRAL1, KIAA1958, PARVA, KANK3, KANK1, CDYL, KIF26B, KCNJ6, NDUFV1, PPP4R2, MAPK4, DPYSL4, ANK1, PRKN, SMYD3, STEAP3, TMEM135, UQCC1, XYLT1, CCDC3, BAZ2B, CENPT, SCRN1, PARP15, DGKD, ATP6V0B, LZTFL1, TRPM5, AGMAT, KANK2, LHFPL5, SNCA, STAT2, ABCA4, GREM2, YPEL3, KIF26A, FBXW5, N4BP2L2, KLC2, PIK3R5, ZMAT3, LTBP4, CTTNBP2, PUF60, PSMB7, KCTD1, TTC23, GFRA2, DIMT1, PPL, RPP25L, ALKBH3, VIL1, OR52N2, RBM39, SIVA1, DCHS2, COQ9, RBM19, MFSD1, SERINC5, PTPN3, GTF2E2, MED31, SNX1, CCNY, TMEM106B, ZNF138, AIMP2, RNASE1, FBXO28, CENPA, ZNF8, OBSL1, ANO2, MERTK, SNRNP70, SULT2B1, EPHB6, CUX1, OCA2, SMAD1, HERPUD2, SDK1, SLC5A12, RGS9, PRRC2A, PSTK, MAPT, TSHR, GABRR2, ZZEF1, FILIP1L, NCOR2, DCAF10, SERPINB8, NPAS2, BLVRB, SORCS1, TBCEL, DIP2C, MYO1D, EFHD1, RFC3, SYN3, GFPT2, GOPC, MED1, EDEM1, DIS3L2, FLNB, ELAPOR2, PLXNA1, PLEKHG1, VPS25, POP5, PIK3CD, ZDHHC2, METAP1, INTS6, RAB15, SIN3B, TRIM22, NME6, XKR5, CDHR1, MRPL21, PTAR1, EXT1, RRP12, KALRN, SEMA5B, TRIM4, GZF1, COX5A, CHRNB2, ADPGK, MTMR11, ZNF428, RALGPS1, LGR4, GTF3C4, LBR, SUSD6, ZMYND11, ZNF831, JPH3, SFSWAP, SFXN2, CA2, PHGDH, SBF2, ENDOV, PCYOX1L, SF3B1, LRP4, NFASC, PRKAR1B, MRPL20, NOS1, MYOM1, TNPO2, TIAM1, DCAF7, ZBTB9, RBMS1, FHDC1, ADAP2, GNAL, HACD3, ARL15, WDR77, MYO7A, CRTAC1, KLHL36, EMP2, GATAD2A, ARHGAP32, MAEA, AUH, TVP23A, GPSM2, SLC39A11, RUNX3, MAML2, TTC7B, PSMF1, CNTNAP5, DIS3L, ESRRB, ATG14, FHIP2B, PDIA5, KIF25, DNMT3A, KRT27, EXD3, SAFB2, FBXO22, PES1, DAPK3, SUPT6H, FGF9, GPC6, SNAP47, OPTC, ABCC8, NTRK3, COBL, PRKCZ, ADAMTSL3, PHYHIP, NMNAT3, TRIM2, NDUFAF5, UNC5A, CAMSAP1, NRBF2, TRIP12, HSPA12A, SETD3, CNTN5, TMEM41A, KIF2C, POLE, TMEM115, G0S2, MYBL2, ATAD5, ZNF229, CTNS, FANCI, TRIML2, HYOU1, RRAS2, KLHL5, INSR, TRAP1, AP1B1, THAP11, SYT1, NMNAT2, SREBF1, FBXO21, UTP20, UBIAD1, PTP4A3, WNT3, DLG2, PAFAH1B1, MED10, C1orf146, CLDN6, TENM4, TRMT2A, TENM3, CYFIP1, SGCE, TMEM201, PKIG, TRANK1, MEGF6, COG5, DOCK1, ABTB3, OXR1, CMTM4, CLPTM1, JARID2, ARHGAP26, DCUN1D2, KLF3, PPM1F, ZP3, AGAP1, CADPS2, CNN3, RAB3IP, SEMA6D, SORBS1, KCNH1, SPTBN1, NAT10, FPGS, TRMU, RAI1, LTBP3, NRP2, DGCR6L, FADS2, ABAT, LMO2, DGAT2, MAP2K6, FGGY, RNF157, HIF3A, IKZF3, PITRM1, PATJ, AIRIM, ABCE1, WDR18, FGFR1, TRMT61A, CYB561, CELF4, FOXO3, HM13, SLC49A3, RPL7L1, NGEF, DHX9, SPG11, DCP1B, BMF, ZNF518B, ADGRF5, RBMS2, ERC1, WDR24, AMN1, LMO7, MRPL54, WIPF3, BEND7, PDE4A, MN1, RHBDD1, JAK1, NDUFA11, LINGO1, PHYH, SLC1A1, ARHGEF10, AKAP7, DPH1, POLR3H, IFT57, KCNT1, OLFML2B, ANKLE1, CAPS2, STIP1, RASL12, FLT1, TSPAN5, UPP1, SIPA1L1, RADIL, ILDR1, FYCO1, APLP2, ENTREP1, AGGF1, KIF7, POLL, GRB10, ADGRB1, SLC19A1, ADCY2, SSNA1, COMMD9, NALCN, BCAS4, EVA1A, HDAC4, TLN2, LHFPL2, SH3GL3, FMO4, FSTL4, USP5, TCF7L2, CEP112, CRYL1, NCK2, GPBP1L1, LRRTM3, CUX2, ZNF235, SRSF6, NFE2L3, DUSP2, RUNX1T1, SPSB1, CCDC85C, TNXB, MYBBP1A, RPH3AL, RASD2, TACC2, CNKSR3, CABP1, NRXN1, CLN6, EYA3, CDCP2, SPPL2B, DCTN2, GMDS, ERBB2, GPR137B, CNST, TMEM245, DNAH12, TMEM216, KPNB1, UCKL1, PUS7, IL17RD, PSMA1, SRGAP1, LMF1, ABCF2, LAMC3, HEG1, RPS19, FAT2, ATP6V1F, ADAT3, CACNB4, MTURN, SPEN, PTPRM, TCEA2, HMGCR, CNOT12, SMAD6, APBB2, SLC20A2, B3GNT2, MYO16, TIPE1, CUL1, SNX21, PSMB8, MACF1, ZBTB17, SH3PXD2B, PHPT1, MRPL46, DYM, GSDMC, BCAR3, RAD51B, TPST1, PAF1, COL18A1, GDF15, PANK1, TSC1, ANKRD27, CDC123, SEMA3C, AKT2, TCERG1L, CTDSP2, MTOR, TRIM11, MRPS15, OGFOD1, CKAP2L, TRAK1, DRG2, NSL1, WDHD1, ST6GAL1, GGA2, MPZL1, ABLIM3, A4GALT, HIBCH, HDAC9, MYO1B, BMP7, UBP1, NDRG4, PTPRG, CRADD, DENND1A, ZCCHC8, NUP210, EDEM2, USP49, CASP8, ABCA3, NGFR, SORCS2, NCKIPSD, MCM2, RNF217, COX4I1, NRCAM, CDHR3, NFYC, SIM2, JPH2, RBFOX1, ATP11B, C1orf174, RCAN3, SMG6, TXNDC17, FAM114A1, GNG7, PASK, HNRNPU, HIPK1, SSBP3, ERC2, RFX7, MRTO4, RACGAP1, GGH, PAQR5, RFTN2, AK2, TARBP2, PDCL3, TCF7, DDHD1, SLC16A5, PCCA, CTSB, HACL2, SETX, ARHGAP25, GNAI1, CCPG1, IGFBP3, DNPEP, KCNMA1, SAMD13, VPS37C, SLC35F1, CCBE1, LIMA1, PEX7, C5orf58, SASH1, KLK7, POLR1B, TRNT1, TRMT13, GOLGA3, ZNF678, PITPNC1, HPCAL1, SLC2A8, WNK1, SP140, PLEKHG2, TBX1, ASXL1, DGKH, GABRB1, TSTD2, RPS10, CNTN4, ATP9B, RIPK1, ZSWIM3, LSG1, AP1G1, ALDH1A1, CNOT1, ESYT3, NID1, FBXO9, TNFAIP8, ST6GALNAC5, EXOC2, KCNJ11, PPM1H, OSBPL6, VANGL2, ACAT2, TIAL1, ZFHX3, ZBTB4, ARID5A, CADPS, TRAPPC2L, KAZN, NKD2, MUS81, BIN1, RHOT2, ASAP2, FRMD5, PHTF1, FABP3, JAG1, CFDP1, SIRAL2, SLC25A2, ERI3, POGZ, ZSWIM4, MVK, NINL, AGO2, GALNT7, ELOVL5, TPCN2, ZFP36L2, LYPD1, TPK1, PLXNC1, KCTD5, HSPG2, ABLIM2, ENGASE, SBK2, DPH7, COL1A2, GUK1, ANKRD10, UTRN, PRMT1, SLC8A3, WDR75, LDLRAD3, P4HA2, FOXRED2, MSH3, ELOVL6, NPTX1, CLTCL1, RNF111, TJP3, TBC1D5, PCBP4, TEAD4, TCOF1, MLXIP, INPP5D, ENTPD4, CDCA5, C1orf115, KIF5A, TNRC6B, PDGFRB, IL15RA, CCRL2, FHIP1A, C1QTNF1, VPS52, SLC25A33, PAG1, GON4L, NIN, SUSD5, RAP1GAP2, TSPEAR, ZNF135, SEH1L, GPT2, AFF3, ZBTB16, NUP88, TMCC3, SUMO2, NUP98, SSH1, STK24, CDAN1, LHPP, SUSD4, SAMD12, ZNF544, HVCN1, METAP1D, HAPSTR1, DACT2, HECW1, FMNL2, KSR2, KLF5, L2HGDH, MTO1, OPRL1, ADSL, MCC, MALSU1, UROD, TSPO, APP, RNF212, PPM1L, CDCA7, MB, IGF1R, CREBBP, GTF3C2, TPD52L2, TAB2, UBFD1, DBF4, GPX2, TRIP13, NEDD1, PTEN, ECHS1, RCC1, RDM1, RSRC1, MTCL1, TMX1, KANK4, DTNBP1, ITGAL, NR2C2, HLA-E, MLLT3, S100A11, NUBP1, AMPH, LTV1, PSMC1, LAMA2, CEP72, DGCR2, ZNF226, PLCD4, DLG5, DLGAP1, ESRRG, CREM, DHX36, MLF2, NFATC2, LEO1, RFX1, LRRC20, SLC7A5, LCP1, UBE3A, MPRIP, CD86, ZFAND3, PIGG, QSER1, PVALB, ANK3, ITPK1, PTPRN2, SLC19A3, PDE6D, PHF20, KIF13B, KIF9, POU6F2, CREB5, RPA3, SERAC1, CLIC6, PKP4, PPIL1, RREB1, RABGAP1, SLC11A2, NOL9, CCDC40, GAB2, COMMD7, NFAT5, CDC42EP4, NCLN, TTYH3, DAPK1, CA12, ST3GAL3, HIPK2, OSBPL3, SLC12A8, CACNG5, UBE2E2, FARP1, GSG1, SYNE2, PDE4D, LPAR3, CDC25C, EAPP, FZD6, NBAS, DNAJC11, UNC13C, NSF, CELF2, ARAP3, F11R, BCKDHB, KDM3A, SAP30BP, MAD1L1, KIF1B, RRP1, GEMIN5, SUPT3H, MED13L, BRD9, YPEL2, NALF1, HLTF, LRFN1, AMFR, CPXM2, CEND1, TEAD1, INPP5A, TBC1D8, MOB3B, ABCA7, BCL2L1, ATP2B4, KAT6B, FAM131A, PSEN2, NTF3, CHRM3, TRIO, EFTUD2, GLI3, ABR, ATP6V0A2, UBQLN3, ZBTB20, FIBP, OGFOD3, MYRF, CDK14, CLMP, SYT7, ANK2, KLF13, NOAZFP, MAP2K5, DIP2A, SULF1, CLCN7, FAM124B, CMIP, CPPED1, CNNM4, SPCS2, KIAA1549L, LONP2, CCDC142, NFIC, MAP2, LBH, ACOXL, IGF2BP1, NTNG1, POLG, ANKRD6, PLCB1, ZNF618, CYBRD1, AFF1, CIT, TRABD, LTBP1, SIRT7, RALGDS, ECHDC1, ACTL8, EMILIN2, TSKU, AK5, SLC35D1, TJP1, CACNA1H, ROBO1, MCM3, MAGI1, EGR2, WDR4, TBC1D1, SFRP2, SYTL1, LINGO2, PTPN14, USP20, POLD1, TSNAX, SGSM1, TMC3, KHDRBS2, PDE9A, PANK4, HS3ST5, PALLD, PKN3, SYNGAP1, RAB31, LEPR, KRT32, AHCYL2, KLF6, AHNAK, SYT17, ATG4B, G6PC3, DGKG, PM20D1, DGKQ, S100PBP, RYBP, POLR2F, PPFIBP2, VWA1, NCOA2, RNF115, BOLA3, DHX8, RBL2, GFRA1, CAMTA1, DISP1, NFE2L2, ARHGEF16, CBX7, UNC5B, HPS4, TMEM130, GRM6, SYVN1, ADCK2, AASDH, EPB41L3, STK32C, OSBPL5, SLC25A37, ATP11A, NINJ1, EIF4A2, TRIM44, EIF3D, RNF180, ZSWIM6, CDH8, GCNT1, ENTPD7, NRG3, TMEM132D, KRT222, ASCC3, SYT13, CHD1, SNRK, MEGF11, SMYD2, IL15, SHOX2, C5orf24, ATG3, THOC5, SDK2, PPIL2, SDCCAG8, PRR16, BCL9, EPHB1, E2F1, SETD1B, FHIT, CCDC148, NCOA3, PRKAG2, TOM1L1, DDX1, URB2, ACTN1, COMMD1, ITGA9, SLC35H1, MAP7, CUBN, KIAA1614, NHSL1, PSMD14, KIF16B, ANKRD13B, INTS1, LIG1, NOL6, PDE12, CADM1, LINGO3, TMEM132B, AMOTL2, RNFT2, RPS6KL1, XKR6, PMP22, PLLP, BUB1, SLCO5A1, TNRC6A, FRMD4A, RPRD1B, JMJD8, SLC13A3, LRRC1, PTPN1, DLGAP4, TLE2, CCDC88C, SDF2L1, ATP6V0D1, RAB3B, SYTL3, UGGT2, SCOC, TIMP4, TM9SF2, PCBP3, CERS6, NDUFB7, ATP1A2, SDR42E1, ZNF232, EZH2, SPIDR, PMS2, DEF8, LOXL1, PWWP2B, NINJ2, PDGFRA, AP2B1, TEX14, KNDC1, POLE4, PDE4B, TRIM9, ZC3H15, B4GALT5, RNF168, KRABD3, VPS53, FGD5, TRIM54, DENND3, RAPGEF5, CWF19L1, PFKFB3, GAS7, CAMK2B, GTF2IRD1, SEC13, MUL1, CBX5, SHPK, PCSK1, GRM8, TRIM14, TFDP1, P2RX4, GSN, PLCG2, CLSTN1, PACSIN2, SEMA5A, USH1C, ELK3, CAMK1D, CNIH3, PSMD6, HIVEP3, SNX30, IL1RAP, ATL3, SUFU, TSHZ2, RIPOR2, RAB40B, PSMC4, KIF17, EHMT1, DOCK2, BICD1, UHRF2, UQCRQ, POU2F2, TMEM39B, LRP2, STARD10, CCDC69, TSNARE1, NDUFAB1, TAF1C, SLC12A4, CDCA7L, SNX2, RERE, KBTBD11, DHX37, TC2N, VAC14, CLASP2, TRDMT1, TEX261, UBTD1, CSTPP1, CHFR, NFIA, ITPR1, ALAD, GNB5, PLBD1, GJB5, PCNX2, LRRC17, PTK2, ABCD3, EHD4, TRERF1, KATNAL2, DPPA2, CHCHD6, DAB2IP, BCAT1, SLC3A2, TAFA3, DYNLT5, LUZP1, CDK12, ZNF76, DDAH1, GDPD5, FER1L5, LAMA3, HADH, OSTC, UHRF1, TNIK, CAPN2, MED12L, THSD7A, WWP1, WSCD1, METTL25, ADARB2, ATP2B1, DDX21, SNCAIP, TRAF3IP2, CBL, RARG, PSMD4, GRAMD1B, MTRF1L, SLC25A22, HERPUD1, SERGEF, PMEPA1, RIN3, NTN1, NUBP2, ADAR, ESRP2, ASTN2, RABGAP1L, GULP1, STX8, NUP62, AFAP1, TSC22D4, NMT1, RASSF7, SLC9A8, JADE2, SNX22, PTDSS2, FSAF1, EFNB2, CABIN1, LPIN1, ICMT, AKAP12, IRAG2, CANX, BLM, ATG9B, IMMP2L, SLC37A1, ABHD2, CAD, DNAH17, CCDC138, CP, AKAP1, HLA-DMB, DKK3, PIP5K1C, DENND2B, TAPBP, VASN, HABP4, MACROD2, SLC35D4, LMTK1, PSME3, ZC3H14, SIPA1L2, STK36, CTDP1, E4F1, NFKB1, LYN, SETD2, AFMID, RCC2, ASAH1, MBTPS1, DOC2B, GOSR2, RIMKLB, UNC119B, AMD1, RBM25, ARK2C, CC2D1B, TXNRD2, LRRC28, IDO2, MB21D2, EEFSEC, NEK2, PNPLA1, TM4SF18, ZBTB34, CLMN, VPS41, ZBTB24, EIF4G1, CDK19, COL5A1, TMEM131, MYL11, HMG20A, TUBB2A, DDRGK1, POGLUT3, GRAMD4, DRC8, POLR2L, SLBP, NPTX2, LYPD6B, SLC38A10, PALMD, ST7L, ERP44, DNHD1, LRCH1, SEMA3B, DNAJC18, ZNF540, ADAMTS9, MYO10, FAM110A, CAPZA1, NRXN2, EDNRB, GINS1, PPP2R5C, RAB10, GABRA5, CPNE2, CCHCR1, NCALD, FYN, FER, KIAA0513, PRTG, TTC38, GCK, ZFYVE28, TMCO6, SLC24A4, FNDC4, PLEKHH2, DHRS13, IP6K1, BACE1, KIRREL3, AHNAK2, SLC27A1, TMEM165, BUB1B, HCK, TGFBR2, TMEM108, MAP3K8, URM1, AP2A2, CCNF, GCLC, NFRKB, SHISA9, TRIM29, PXK, TNN, TSPAN18, CCDC83, GABRR1, ATF7IP2, SLC25A13, TP53BP1, SRGAP3, FAH, NDUFB9, NXN, FKRP, TRA2B, TANC2, PKD1L2, LCOR, THOP1, LAMC1, FAM162A, TUBGCP2, C1RL, HSD17B2, SIL1, CUL4A, UBD, STRBP, SH3PXD2A, FILIP1, DRC4, DLC1, ECSIT, SLC67A1, PXN, SHC3, TMEM145, WDFY2, PYGL, NADSYN1, ATXN7L2, LPP, HMGXB4, ZMYM5, EFNA5, NETO2, STMN3, ARID1B, SLC5A6, MRPL52, JAKMIP1, ZNF175, EPS8L1, TRAPPC6A, PFKP, ZMAT4, LAMB2, PITHD1, NCKAP1, SMTN, CDIN1, WNK4, AP1M2, HERC4, LRRC8A, WWC1, STX16, SUMF2, SULF2, PRPSAP1, YWHAH, CYP7B1, NDUFC1, EDIL3, NELL2, TDRD5, UBAC2, FGD6, SEPHS2, ITGAE, ANKFY1, MAP4K4, RORA, SHANK2, MEPCE, PTDSS1, NTN4, LNX1, MCTP2, ZNF668, BAALC, TRIM27, TMC6, DNAJC6, TOX, MTG1, VEPH1, FUS, JAKMIP2, CDC42BPB, ZNF511, DPP9, CAMK2A, DUSP16, DPEP2, EGFR, RPTOR, PFAS, KIF6, MAML3, SYNJ2, SEPTIN4, CKAP5, BRI3BP, HIVEP1, CTBP2, COL23A1, DDX27, PPP1R16B, CHST8, FAM20C, TMEM144, GABRP, MYLK, GALNT10, TAOK3, ABCG1, RRM2, VGLL4, CAMKV, CPEB4, AGPAT4, SGMS1, MYO3B, LIMK2, S1PR1, FBXO34, SLC2A13, TP73, CRISPLD2, SUSD3, HNRNPK, RAPGEF4, SNX29, SS18L2, AMDHD2, FAM193A, CACNA1D, GKAP1, ERBB4, VASH1, KIAA0319L, SMOC2, ZFR2, NAA15, TOX2, PRDX2, PRKCE, RTTN, STRA6, CDK2AP1, MFAP4, PTPRE, ARFGAP3, NOL8, RSPH3, TCAF1, ATP8A2, NOL10, GNB1L, GTF2I, ELFN1, PLAT, EXOSC1, IFT20, SHROOM3, MBP, BTBD8, RNF146, TP53BP2, VPS33A, SORBS2, SKI, TELO2, SLC35E1, RAC2, RHOH, VSNL1, ELMO1, BTBD9, PER2, TSSC4, MGRN1, PNOC, LDB2, ASPSCR1, FAM163B, ADA, CRB3, SPATS2L, ST3GAL1, ZNF341, ZNF438, DERA, TNS1, SPATA13, OAF, HNRNPUL1, FOXP1, PALD1, FAM216A, ASAP1, PIGL
